Paper: PMC9528698 (part 50 of 51)
Source: Rummagene, which extracts columns of genes from supplementary tables. Genes are given as human symbols even where the study used another organism, and not in the table's order.

Column: NIHMS1835045-supplement-Supp_table_46.xlsx-Sheet1-CD8T_cytox_gene_symbol
Caption: subsets, innate lymphoid cells (ILC), B-cells, plasma cells plus proliferating lymphoids (Figs. 4D, S29-32, **Table S46**)
Genes (92): A2M, ADGRE5, ADGRG5, AGAP1, AGPAT4, ARHGAP26, ARHGEF3, ARL4C, ATP2B4, B2M, BCL2, BIN2, C12orf75, C1orf21, CARD11, CCDC88C, CTSC, CX3CR1, CYFIP2, CYRIB, CYTH1, DIAPH1, DOCK11, EIF4G3, ERBIN, FLNA, FNDC3B, GAB3, GNG2, GNLY, GRAP2, GZMH, HIVEP3, HLA-B, HLA-C, HLA-E, INPP4A, IQGAP2, ITGAL, ITGB1, JAZF1, KLF2, KLRD1, KLRG1, LCP1, MACF1, MBP, MYBL1, MYO1F, NCALD, NFATC2, NFATC3, NKG7, NLRC5, P2RY8, PCED1B, PICALM, PPP2R2B, PPP2R5C, PPP3CC, PRF1, PRKCB, PRKCH, PRKCQ, PRR5L, PTPRC, PTPRJ, PYHIN1, PZP, RABGAP1L, RAP1B, RAP1GAP2, RAPGEF1, RASSF1, RIPOR2, RNF213, SAMD3, SETBP1, SRPK2, SSBP3, STK10, STK17B, SYNE1, SYNE2, TAFA1, TBX21, TGFBR3, THEMIS, TNIK, VCL, YES1, ZEB2

Column: NIHMS1835045-supplement-Supp_table_46.xlsx-Sheet1-CD8T_em_gene_symbol
Caption: subsets, innate lymphoid cells (ILC), B-cells, plasma cells plus proliferating lymphoids (Figs. 4D, S29-32, **Table S46**)
Genes (89): ABCC1, AKT3, ARHGAP15, ATP8A1, BACH2, BCL11B, BTG1, CAMK4, CASK, CASS4, CCSER2, CD2, CD44, CD8B, CD96, CDC14A, DAPK2, DISC1, DOCK10, DOCK5, DOCK8, EMB, EML4, FBXO32, FKBP5, FYB1, GPR155, IL6ST, IL7R, IMMP2L, INPP4B, ITGA1, ITK, JAML, KAT6B, KLRC1, KLRC4-KLRK1, LEF1, LEPROTL1, MAML2, MDFIC, MGAT5, MPP7, MVB12B, NAP1L4, NELL2, NFIA, NIBAN1, NR3C2, OGT, OXNAD1, PARP8, PATJ, PBX4, PCNX1, PCNX2, PDE3B, PDE7A, PHC3, PIK3IP1, PRKCA, PSMA1, RASGRF2, RBMS1, RBPJ, RCAN3, RCSD1, RESF1, RUNX2, SARAF, SCML4, SEMA4D, SERINC5, SLC4A7, SMAP2, SOS1, SYNRG, TC2N, TCF7, THEMIS, TNFSF8, TNRC6B, TNRC6C, TRERF1, TXNIP, ZBTB20, ZC3HAV1, ZFP36L2, ZNF609

Column: NIHMS1835045-supplement-Supp_table_46.xlsx-Sheet1-CD8T_te_gene_symbol
Caption: subsets, innate lymphoid cells (ILC), B-cells, plasma cells plus proliferating lymphoids (Figs. 4D, S29-32, **Table S46**)
Genes (97): A2M, AKNA, AOAH, ARAP2, ARID5B, ATP8A1, ATXN1, ATXN7L1, BCL11B, BICDL1, CAMK4, CBLB, CCSER2, CD84, CDC42SE2, CEMIP2, CMIP, CNOT6L, CREM, CRYBG1, DDX5, DTHD1, DUSP2, EMB, EML4, EPB41, ETS1, FOXO1, FOXP1, FYN, GALNT11, IQGAP2, ITGA4, ITK, JAKMIP1, KLF12, LITAF, LYST, MAML2, MCOLN2, MCUB, MPP7, MRPL1, MVB12B, NIBAN1, NIN, NLRC5, NLRP1, P2RY8, PARP8, PDE3B, PHACTR2, PIK3R1, PIP4K2A, PITPNC1, PPP1R16B, PPP2R5C, PRKCB, PRKCH, PRKCQ, PSMA1, PTPRC, PYHIN1, PZP, QTMAN, RABGAP1L, RAPGEF1, RASA3, RNF125, RNF19A, RUNX3, SAMD3, SAMSN1, SARAF, SGCD, SIK3, SLC38A1, SMCHD1, STAT4, STK38, STK4, SYNE1, SYTL3, TC2N, TGFBR3, THEMIS, TMEM181, TNIP3, TNRC6B, TPRG1, TRERF1, TRPS1, WIPF1, WNK1, ZEB2, ZFP36L2, ZNF831

Column: NIHMS1835045-supplement-Supp_table_46.xlsx-Sheet1-CD8T_te_IFNGhi_gene_symbol
Caption: subsets, innate lymphoid cells (ILC), B-cells, plasma cells plus proliferating lymphoids (Figs. 4D, S29-32, **Table S46**)
Genes (96): ADGRE5, ARID5B, ARPC2, B2M, BAZ1A, CAPZA1, CBLB, CCL3, CCL4, CCL5, CD69, CD8A, CEMIP2, CRTAM, DTHD1, DUSP2, FASLG, FBXO11, FNBP1, FOSL2, FYN, GABPB1, GADD45B, GBP2, GFOD1, GNG2, GZMB, HIF1A, HIVEP2, HLA-A, HLA-B, HLA-C, HLA-E, HNRNPC, ID2, IFNG, IGF2R, IKZF3, IL21R, IPCEF1, IRF8, ITGA4, ITPKB, JARID2, KLF6, KLRD1, KMT2E, LYST, MAP3K8, MCOLN2, NAMPT, NFATC2, NFKB1, NFKBIA, NFKBID, NKG7, NR4A1, NR4A2, NR4A3, OPRM1, OSBPL3, PRKCH, PTGER4, PTPN22, PTPN7, PTPRC, PYHIN1, RAB11A, RAB27A, RAB8B, RAP1A, RASGEF1B, REL, RHOH, RILPL2, RNF19A, SDCBP, SERPINB9, SLA, SP140, SRGN, STAT4, STK17B, SYTL3, TAGAP, TANK, TG, THEMIS, TNF, TNFAIP3, TNFRSF1B, TOX, TRAF1, XCL2, YES1, ZEB2

Column: NIHMS1835045-supplement-Supp_table_46.xlsx-Sheet1-CD8T_trans_gene_symbol
Caption: subsets, innate lymphoid cells (ILC), B-cells, plasma cells plus proliferating lymphoids (Figs. 4D, S29-32, **Table S46**)
Genes (89): A2M, AOAH, APBB1IP, ARAP2, ARHGAP18, ARHGAP25, ARHGAP26, ARHGAP35, ATP8A1, ATXN1, BCL11B, BICDL1, CAMK4, CATSPERB, CBLB, CCL5, CD2, CD3G, CD44, CD69, CD8A, CD8B, CDC42SE2, CLEC2D, DTHD1, EMB, EML4, EPS15, FYB1, FYN, GPR174, GPRIN3, GRAP2, GZMA, GZMK, HIP1, IKZF3, INPP4B, ITGAL, JAKMIP1, JAKMIP2, KLRG1, LCP2, LRBA, LYST, MBNL1, MCOLN2, MDFIC, MVB12B, MYCBP2, NCK2, NIN, NLRC5, PARP8, PCNX2, PDCD4, PDE7A, PIP4K2A, PITPNC1, PPP2R2B, PTGDR, PTPRC, PYHIN1, PZP, QTMAN, RBL2, RESF1, RUNX1, SAMD3, SFMBT2, SKAP1, SLAMF6, SLC9A9, SLF1, SLFN12L, SOS1, ST8SIA1, STK17A, TC2N, THEMIS, TNIP3, TOX, TPRG1, TSPAN5, TTC39B, TTN, WIPF1, WNK1, ZBTB38

Column: NIHMS1835045-supplement-Supp_table_46.xlsx-Sheet1-ILC_gene_symbol
Caption: subsets, innate lymphoid cells (ILC), B-cells, plasma cells plus proliferating lymphoids (Figs. 4D, S29-32, **Table S46**)
Genes (94): ABCC1, AFF3, AGPAT4, AKT3, AREG, ATP10A, ATP8B4, AUTS2, BACH2, BAZ2B, CERS6, CHKA, CLASP1, CLNK, COL24A1, DACH1, DDIT4, DOCK5, EPHA4, ERGIC1, ETV6, EVA1C, EXT1, FHIT, FKBP5, FOXJ3, FRY, GAS7, GNAQ, GNLY, HIP1, ID2, IGF1R, IL18R1, IL7R, IMMP2L, IRAK3, ITGAX, KANSL1L, KCNQ5, KLRC1, KLRF1, LDLRAD3, LRMDA, LYN, MAML2, MAML3, MCTP2, MED13L, MGAT5, NCALD, NCAM1, PATJ, PCDH9, PDE8A, PDZD2, PIK3R1, PLCB1, PLCG2, PLCL2, PLXDC2, PLXNA4, PPP1R9A, PRKG1, RAPGEF2, RIPOR2, RNF130, RPS6KA2, RUNX2, SAMD12, SELL, SMYD3, SRGAP3, SSBP2, ST3GAL1, SVIL, SYK, TARS3, TEC, TIAM1, TLE1, TNFRSF11A, TNFRSF18, TRIO, TXK, UBASH3B, UST, VAV3, XYLT1, ZBTB16, ZBTB20, ZFHX3, ZFP36L2, ZNF609

Column: NIHMS1835045-supplement-Supp_table_46.xlsx-Sheet1-MAIT-like_gene_symbol
Caption: subsets, innate lymphoid cells (ILC), B-cells, plasma cells plus proliferating lymphoids (Figs. 4D, S29-32, **Table S46**)
Genes (92): A2M, AAK1, ABCB1, ABTB3, ADAM10, ADAM12, AKT3, ANK3, ARHGAP15, ATF7IP2, AUTS2, BCL2, BTG1, CAMK4, CASK, CATSPERB, CCR6, CD2, CD40LG, CD96, CDC14A, CELF2, COLQ, CYTH3, DPP4, EML4, ERN1, EVA1C, GALNT10, GRAP2, IL12RB2, IL18R1, IL18RAP, IL23R, IL7R, JAML, KIF5C, KLRB1, KLRG1, LUZP1, ME1, MGAT4A, MGAT5, MPP7, MYBL1, NEK7, NEO1, NR3C2, ODF2L, OXNAD1, PAG1, PARP8, PATJ, PBX4, PCNX2, PDCD4, PDE4D, PDE7A, PHACTR2, PIP4K2A, PITPNC1, PLCB1, PLD1, PRKCA, PTPN13, PZP, RASGRF2, RBMS1, RORA, RUNX2, SCART1, SESN1, SIK3, SIPA1L1, SLC4A10, SNX9, SPIDR, SPOCK2, STAT4, SYNE2, SYTL2, TANC2, TC2N, THEMIS, TLE1, TMEM117, TNFAIP8, TNRC6B, TTC39C, TXNIP, ZBTB16, ZFP36L2

Column: NIHMS1835045-supplement-Supp_table_46.xlsx-Sheet1-NK_CD16hi_gene_symbol
Caption: subsets, innate lymphoid cells (ILC), B-cells, plasma cells plus proliferating lymphoids (Figs. 4D, S29-32, **Table S46**)
Genes (92): ADCY7, ADGRG5, AOAH, APBA2, ARHGEF3, ATM, BIN2, BNC2, C1orf21, CARD11, CD247, CELF2, CEP78, CLASP1, CTBP2, CX3CR1, CYRIB, DIP2A, EFHD2, EIF4G3, FNDC3B, GFOD1, GK5, GNG2, GNLY, GNPTAB, GPATCH8, GSAP, HAVCR2, HIPK2, HIVEP3, HSH2D, INPP4A, IQGAP2, ITGAM, JAZF1, KANSL1L, KLF13, KLRD1, KLRF1, L3MBTL4, LINGO2, LYN, MAPK1, MBP, MCTP2, MTSS1, MYO1F, NCALD, NCAM1, NCOA1, NCR1, NFATC2, NKG7, OSBPL5, PDGFD, PLAC8, PLCB1, PLCG2, PPM1L, PRF1, PRSS23, PTPN12, PTPRA, PXN, PYHIN1, RABGAP1L, RAP1B, RAP1GAP2, RASA2, RIN3, RNF213, SAMD3, SH2D1B, SPON2, SRPK2, SSH2, STK10, SYK, SYNE1, TAOK3, TBXAS1, TFDP2, TGFBR3, TTC38, TXK, UTRN, VAV3, YES1, ZBTB16, ZEB2, ZFAND3

Column: NIHMS1835045-supplement-Supp_table_46.xlsx-Sheet1-NK_CD16hiIFNGhi_gene_symbol
Caption: subsets, innate lymphoid cells (ILC), B-cells, plasma cells plus proliferating lymphoids (Figs. 4D, S29-32, **Table S46**)
Genes (97): AOAH, AREG, ARID5B, ATF7IP, BCR, BNC2, C1orf21, CARD11, CBLB, CCL3, CCL4, CD160, CD226, CD247, CDK17, CEMIP2, CREM, CTBP2, FCGR3A, FNDC3B, FOSL2, FYN, GBP2, GFOD1, GNG2, GNLY, GNPTAB, GSAP, GZMB, HAVCR2, HIF1A, HIPK2, HSH2D, IGF2R, IKZF2, IL12RB2, IL18RAP, IRF8, IVNS1ABP, JARID2, JAZF1, KLRD1, KLRF1, LINGO2, LITAF, LYN, LYST, MAP3K8, MAPRE2, MCTP2, MSN, NCALD, NCAM1, NFE2L2, NFKBID, NKG7, NR4A2, NR4A3, PDE4D, PDGFD, PEAK1, PEX14, PIP4K2A, PLCB1, PPM1L, PRF1, PRKCH, PTPN12, PTPRC, PYHIN1, QKI, RAB8B, RAP1GAP2, RASA2, REL, RILPL2, RIN3, RNF19A, SH2D1B, SLA, SPON2, SRGN, STAT4, SYNE1, SYTL3, TBXAS1, TFDP2, TG, TGFBR3, TLE4, TXK, UTRN, VAV3, VPS37B, YES1, ZBTB16, ZEB2

Column: NIHMS1835045-supplement-Supp_table_46.xlsx-Sheet1-NK_CD56hi_gene_symbol
Caption: subsets, innate lymphoid cells (ILC), B-cells, plasma cells plus proliferating lymphoids (Figs. 4D, S29-32, **Table S46**)
Genes (93): ABCB1, ADAMTS17, AGTPBP1, AOAH, APBA2, ARHGAP26, ATP8B4, AUTS2, CASK, CCL3, CD247, CD96, CHPT1, CLASP1, CLNK, COLQ, CTBP2, CYRIB, DHRS3, FYN, GAS7, GFOD1, GLCCI1, GNAQ, GPATCH8, HDAC9, HELZ, HIP1, HIPK2, IGF1R, IL12RB2, IL2RB, KANSL1L, KCNQ5, KLRB1, KLRC1, KLRC4-KLRK1, KLRD1, KLRF1, L3MBTL4, LDB2, LYN, MAML2, MAML3, MAPK1, MBNL1, MCTP2, NCALD, NCAM1, NCOA1, NCR1, NOL4L, PARP8, PDCD4, PDE7A, PDGFD, PIP4K2A, PITPNC1, PLCB1, PLCG2, PTGDR, PYHIN1, RAP1GDS1, RASA1, RASA2, RIN3, RNF125, RUNX2, SCML4, SESN1, SFMBT2, SIK3, SKAP2, SLC4A4, SRGN, SSH2, STK17A, SYK, SYTL3, TANC2, TGFBR2, TLE1, TNR, TOX, TOX2, TTC39B, TXK, UBASH3B, UST, VAV3, YPEL1, ZBTB16, ZNF609

Column: NIHMS1835045-supplement-Supp_table_46.xlsx-Sheet1-Plasma_gene_symbol
Caption: subsets, innate lymphoid cells (ILC), B-cells, plasma cells plus proliferating lymphoids (Figs. 4D, S29-32, **Table S46**)
Genes (88): ANKRD28, ARFGEF2, BICD1, BLNK, CADPS2, CARMIL1, CDK14, CEP128, CHST15, COBLL1, CPEB4, CREB3L2, DENND5B, DNAJC1, EIF2AK3, EIF2AK4, ELL2, ESR1, ETV6, EVI5, FBXW7, FCHSD2, FCRL5, FHIT, FNDC3A, FNDC3B, FOXO3, FUT8, GAB1, GLCCI1, GMDS, GNG7, HERPUD1, HM13, HSH2D, IGLL5, INSR, KANK1, KLHL6, LARGE1, LARP1B, LRRK1, MAN1A1, MBNL2, MED13L, MEF2C, MEI1, MERTK, MSI2, MYO1D, MZB1, NCOA3, NDUFAF6, NUGGC, PDK1, PIM2, PIP5K1B, PLCG2, POU2AF1, RAB30, RALGPS2, RBM47, RIC1, RRBP1, SEC14L1, SEC24A, SEC24D, SEC31A, SEL1L3, SLC44A1, SND1, SPATS2, SPCS2, ST6GAL1, TENT5C, TNS3, TP53INP1, TPD52, TRAF3, TRAM2, TRIO, TXNDC11, UBE2E2, UBE2J1, USP48, VOPP1, WNT5B, XBP1

Column: NIHMS1835045-supplement-Supp_table_46.xlsx-Sheet1-prolif_Lymphoids_gene_symbol
Caption: subsets, innate lymphoid cells (ILC), B-cells, plasma cells plus proliferating lymphoids (Figs. 4D, S29-32, **Table S46**)
Genes (94): ANKRD36C, APOLD1, ASPM, ASXL1, ATAD2, ATAD5, AUTS2, BRCA2, BRIP1, BUB1B, C12orf75, C21orf58, CCDC14, CCDC18, CDC27, CDCA2, CENPE, CENPF, CENPK, CENPP, CEP128, CEP192, CIITA, CIT, CKAP5, COTL1, DIAPH3, DNA2, DNMT1, DOCK2, EZH2, FAF1, FANCC, FANCI, FCHSD2, GTSE1, HELLS, HMGB2, HMGN2, INPP4A, KCNAB2, KCNQ5, KIF11, KIF14, KIF15, KIF18B, KIF20B, KIF23, KIF4A, KNL1, KNTC1, LMNB1, LRRFIP1, MELK, MKI67, MMS22L, MPHOSPH9, MYO9B, NCAPD3, NCAPG2, NDC80, NFATC2IP, NSD2, NUSAP1, PBX3, PDS5B, POLA1, POLQ, PRIM2, PTPRJ, R3HDM1, RBL1, RFC3, RPTOR, RRM2, RSRC1, SCLT1, SCMH1, SH2D3C, SMC4, SRGAP2, SRGAP2B, STAG1, STIL, SUZ12, TACC3, TMPO, TOP2A, TPX2, TTF2, TUBA1B, VRK1, WWOX, XPO1

Column: NIHMS1835045-supplement-Supp_table_45_9.xlsx-control_TTN-Gene
Genes (5): CD36, CTSL, RAB7B, SLC2A3, SPP1

Column: NIHMS1835045-supplement-Supp_table_60.xlsx-Sheet1-AD1_0_gene_symbol
Caption: ECM genes; and immune AD3, expressing OSMR and cytokine responsive genes (Figs. 5E-F, S36, **Table S60**)
Genes (93): ABCC6, ACACA, ACADVL, ACSL1, ACSS2, ADAM12, ADAMTS12, ADIRF, AGPAT2, AIFM2, ANGPTL4, APBB1IP, AQP7, ARHGAP31, ASPH, ATP2B4, C14orf180, CAP2, CD36, CD96, CEBPB, CHCHD10, CLMP, DGAT2, DHDDS, DLC1, EBF1, EEPD1, EFNA5, EHBP1, ELMOD3, ELOVL5, EPB41, ESRRG, FABP4, FASN, G0S2, GPAM, GPD1, GRK3, GSE1, GYG2, HACD2, HIPK2, HOOK2, HPSE2, ITGA7, KANK4, KLB, LAMA4, LGALS12, LIMA1, LPL, LRP1, MAGI1, MAPK10, ME1, MEST, MGLL, MLXIPL, MME, MOGAT1, MPC1, OSBPL1A, PALMD, PCK1, PDE4D, PDGFC, PDXK, PLIN1, PLIN4, PLXNA4, PNPLA2, PPARG, PPARGC1B, PPP2R1B, PTPRF, RETSAT, RNF150, RPLP2, SAA1, SCD, SLC16A7, SLIT3, SORBS1, SREBF1, TENM4, THRSP, TKT, TMEM131L, TNS1, TPRG1, VKORC1L1

Column: NIHMS1835045-supplement-Supp_table_60.xlsx-Sheet1-AD1_1_gene_symbol
Caption: ECM genes; and immune AD3, expressing OSMR and cytokine responsive genes (Figs. 5E-F, S36, **Table S60**)
Genes (98): AASS, ABCA6, ABHD5, ACACB, ACER2, ACSS3, AFF1, AOX1, APCDD1, ARHGAP24, ARHGAP26, ATOSA, BCL2, C2CD2, CALCRL, CFLAR, CIDEA, CLASP1, COL4A1, CPM, CRIM1, DAAM1, ECHDC2, ELF1, ELL2, EPS8, ERC1, ERRFI1, FAM13A, FAM199X, FGD4, FKBP5, FNDC3B, FOXO1, FOXO3, GHR, GREB1L, GSN, HEBP2, HIPK3, HYCC2, IRAK3, IRS2, ITGB1, JAK2, LAMB1, LGR4, MAN1A1, MAOA, MAST4, MBNL2, MED13L, NNMT, NRIP1, PARD3, PARD3B, PCCA, PDE3B, PDK4, PFKFB3, PHLPP1, PLAAT3, PPM1B, PPP1R12B, PPP2R2A, PRDX6, PRICKLE2, PRKAG2, PTEN, RASSF4, RBPMS, RCL1, ROCK2, SESN1, SH3D19, SLC19A2, SLC19A3, SLC39A11, SLC66A2, STX12, TACC1, TCF7L2, TEAD1, TFDP2, TGFBR3, TIMP3, TMEM132C, TNFAIP8, TRIO, TSC22D3, TXNIP, USP53, UVRAG, VEGFA, WDPCP, WNK1, ZBTB16, ZFAND5

Column: NIHMS1835045-supplement-Supp_table_60.xlsx-Sheet1-AD2_gene_symbol
Caption: ECM genes; and immune AD3, expressing OSMR and cytokine responsive genes (Figs. 5E-F, S36, **Table S60**)
Genes (95): ABCA10, ABCA6, ABCA8, ABCA9, ABI3BP, ACSM1, ACSM3, ADAMTSL3, ADD3, ADGRB3, ADGRD1, AKT3, APP, ARHGAP10, ARHGAP6, ARL15, BICC1, C7, CALD1, CARMIL1, CBLB, CDH19, CFH, COL15A1, COL1A2, COL4A3, COL4A4, COL6A1, COL6A2, COL6A3, COL8A1, CRISPLD2, DCLK1, DCN, EBF2, ELN, FAM110B, FBLN5, FBN1, FBXL7, GAS7, GLIS3, GRK5, HIF3A, IGF1R, IGFBP7, IL1RAPL1, KAZN, KCNT2, KLF12, LAMA2, LHFPL6, LPAR1, LTBP1, LTBP4, MAMDC2, MFAP5, MGP, MTUS1, MUSK, NCAM2, NEGR1, PCSK6, PDGFD, PID1, PLA2G5, PLEKHA5, PLXDC2, PPFIBP1, PRKG1, PRR16, PXDNL, RHOJ, RORA, SASH1, SCN7A, SH3PXD2B, SLC9A9, SLIT2, SOBP, SPARCL1, SPATA6, SPOCK1, SPRY1, STARD9, SYNPO2, TBX20, TCF4, TFPI, THUMPD1, TNXB, TSHZ2, UST, VIT, ZEB1

Column: NIHMS1835045-supplement-Supp_table_60.xlsx-Sheet1-AD3_gene_symbol
Caption: ECM genes; and immune AD3, expressing OSMR and cytokine responsive genes (Figs. 5E-F, S36, **Table S60**)
Genes (94): ABCA1, ACACA, ACSL4, ACTN1, AGFG1, B4GALT5, BCR, CAMK2D, CCNL1, CD44, CD46, CDC27, CDC42EP4, COL27A1, CTSL, CYB5A, DAB2IP, DDX21, DLAT, ELOVL5, EML4, EPAS1, ETV6, FLOT2, FOSL2, FOXK2, GADD45A, GADD45B, GALNT2, GCLM, GLUL, GNA14, IFI16, IGF1, IL1R1, IL1RAP, IL6ST, IPO7, ITPKC, KCNQ3, LDHA, LDLR, LDLRAD3, LPCAT3, MARCHF3, MCAM, MPRIP, MT1A, MT1E, MT1M, MT1X, MT2A, NAA25, NABP1, NAMPT, NEK6, NFIL3, NPAS2, NRP1, OSMR, PGS1, PIM1, PIM3, PLXNA4, POR, PRKCE, PTPN2, PTX3, RND3, RRBP1, RUNX1, SAA1, SAMD4A, SAT1, SBNO2, SEPTIN9, SFMBT2, SLC1A3, SLC2A5, SLC39A14, SMAD3, SOCS3, STAT3, STK17A, TANC2, TENM3, TGFBR2, TMBIM1, TNS3, TUBB6, VMP1, YBX3, ZBTB7C, ZFP36

Column: NIHMS1835045-supplement-Supp_table_20_6.xlsx-control_LMNA-Gene
Genes (117): ACE2, ACSL4, ACSM5, ADA, ADAMTS17, ADAMTS4, ADAMTS9, ADH1B, AK1, ALDH1A3, ANGPTL1, APOD, APOE, ARHGEF2, ATP5PF, BANP, BHLHE40, CAVIN3, CCL11, CCL2, CD63, CENPO, CFAP161, CFAP43, CFL1, CLNK, CLTB, COX7C, CTSC, CTSL, CXCL1, CXCL2, CXCL8, CYP4Z1, DACT1, DDX39A, FGF10, FLOT1, FOSL1, FTH1, G0S2, GADD45B, GFPT2, GPRC5A, GRID2, H3-3B, HAS1, HDAC10, HSD11B1, ICAM1, IGFBP4, IL6, KCNE4, KCNQ1, KDM6B, KIF26B, LDLR, LIF, LITAF, MAPK4, MGST1, MROH2B, MRPL10, MS4A13, MSC, MT-CO1, MT1E, MT1M, MT2A, MYC, NABP1, NAMPT, NAPRT, NKX2-5, NOCT, NPPC, OAF, PCBP3, PDE10A, PECAM1, PGAP1, PIM1, PKM, PLAT, PLAU, PLAUR, PLCD4, PLET1, PNRC1, PTGIR, RABAC1, RARRES1, RERG, RNF24, RPLP0, RSPO4, S100A4, S100A6, SELENOM, SEPTIN9, SERPINF1, SHANK2, SMG6, SNAP25, SNTG1, SOCS3, SRPX, ST3GAL4, ST3GAL5, TMSB10, TMSB4X, TNS4, TYMP, UBASH3B, VPS4A, ZFP36, ZNF385A

Column: NIHMS1835045-supplement-Supp_table_20_6.xlsx-control_PKP2-Gene
Genes (196): ACSL4, ADAM19, ADAMTS4, ADAMTSL2, ADCY10, ADCY3, AFAP1, AIMP2, AKAP12, ALDH1A3, ARHGEF2, ATP1B3, ATP5MG, BANP, BCL3, BHLHE40, BIN1, BTG1, BZW2, CCL11, CCL2, CD44, CHRDL2, CHSY1, COL6A2, CTSC, CTSL, CXCL1, CXCL2, CXCL8, DGKI, DPYSL3, ENG, ENO1, EPAS1, ETHE1, FAM20A, FAM20C, FAM227B, FAT1, FBLIM1, FGF10, FGF7, FILIP1, FLOT1, FMNL1, GEM, GLIPR2, GLIS2, GNA14, GNAO1, GPRC5A, GXYLT2, HES1, HOOK2, HSBP1L1, ID2, IER3, IER5L, IFI16, IFITM2, IGFBP4, IL1R1, IL36R, IL4R, IL6, INSRR, KCNE4, KCNQ1, KIFC3, KLF10, LAMA4, LDHA, LDLR, LIF, LIPG, LITAF, LMNA, LRP1, MAPK4, MARCHF3, MARCKSL1, MEDAG, MIDN, MPG, MRC2, MRGPRF, MT-ATP6, MT-CO1, MT-CO2, MT-CO3, MT-CYB, MT-ND2, MT-ND4, MTHFD1L, MTHFR, MYC, MYL7, MYOF, NABP1, NAMPT, NEK6, NFIL3, NGFR, NID2, NPPC, NR4A3, NRP1, NTN4, NTRK2, OAF, OSMR, PAMR1, PDGFRB, PGAM1, PGAP1, PHLDB2, PHLDB3, PIM1, PKNOX2, PLA2G2A, PLAU, PLEKHG3, PPA1, PPP1R18, PRICKLE1, PTGES2, PTGFR, PTGIR, PTGIS, PTMA, PTX3, PXDN, RAD23A, RARRES1, RASD1, RCC1, RERG, RHBDD3, RHD, RIPK2, RNF122, RPL13A, RPL27, RPLP2, RPS2, RRAD, RRBP1, RTRAF, RUNX1, SBNO2, SEC61B, SEPTIN9, SERPINE2, SH2D2A, SH3BGRL3, SLC24A1, SLC2A3, SLC7A5, SLFN5, SMG6, SOX4, SPAG1, SPHK1, SQSTM1, ST3GAL5, ST8SIA1, STEAP4, STK40, SYNJ2, SYNPO, TBX18, TBX20, TGFB3, TGM2, THBS2, TIMM8B, TMEM176B, TNC, TNFAIP6, TNFRSF19, TNFRSF1A, TOMM40, TRIB1, TSSK3, TWIST2, TYMP, UBASH3B, VCAN, WDR46, XBP1, XYLT1, ZC3H12A, ZNF331, ZNF385A, ZNF436

Column: NIHMS1835045-supplement-Supp_table_20_6.xlsx-control_PVneg-Gene
Genes (205): ACE2, ACP2, ACSL4, ACTB, ACTC1, ACVRL1, ADA, ADAMTS4, ADH1B, ADM, AKR1C1, ANGPTL1, ANXA2, APOD, APOE, ARL4A, ATP5F1E, ATP5MC1, ATP5MC3, ATP5MJ, ATP6V1G1, BHLHE40, BLOC1S4, BMX, BTF3, C6orf120, CACNB2, CATSPERB, CCL11, CCL2, CD248, CD63, CFAP47, CFD, CFL1, CNBP, COPS8, COX5B, COX7C, COXFA4, CRYAB, CST3, CTSL, CXCL2, CYC1, CYGB, CYP4Z1, DDX18, DKC1, DKK3, DPP7, EDNRB, EID1, EIF4A1, EMP3, ESRRA, FAU, FGF10, FOSL1, FSHR, FTH1, FTL, GABRA3, GAPDH, GPX4, GRIK1, GSTP1, H2AJ, H3-3B, HES1, HES4, HIC1, HLA-A, IFITM2, IFITM3, IGFBP6, IL6, KCNE4, KCNV2, KDM6B, KPNA2, LAPTM4A, LGALS1, LIPG, MAP1LC3A, MAPK4, MARCKSL1, MED31, MGST1, MROH2B, MRPS34, MSC, MT-ATP6, MT-CO1, MT-CO2, MT-CO3, MT-CYB, MT-ND2, MT-ND3, MT-ND4, MT-ND5, MT1E, MT1X, MT2A, MYBPC3, MYL12A, MYL7, NDUFS2, NDUFS3, NDUFS5, NPPC, NPTX2, OOEP, PCBP3, PDE10A, PDGFRB, PFN1, PGK1, PKM, PLAC9, PLAUR, PLIN2, POLR2L, PPIB, PPL, PRDX1, PSMC5, PTGES2, RABAC1, RAD23A, RASD1, RBM8A, RHOG, RNASE4, RNF128, RPL10, RPL10A, RPL11, RPL13A, RPL15, RPL23A, RPL3, RPL35, RPL38, RPL41, RPL7A, RPLP0, RPLP1, RPLP2, RPS11, RPS14, RPS15, RPS18, RPS19, RPS2, RPS25, RPS27A, RPS28, RPS6, RRAD, RRAGA, RYR2, S100A1, S100A11, S100A4, S100A6, SCAND1, SELENBP1, SELENOM, SEPTIN9, SERPINF1, SLC25A4, SLC25A6, SNAP25, SNAPIN, SNTG1, SPC24, SPOCK1, SREBF1, SRSF3, SSR4, ST3GAL5, SYN3, TCAP, TCEAL1, TF, TIMM13, TIMP1, TIMP3, TM4SF1, TMED9, TMEM100, TMEM115, TMSB10, TMSB4X, TNNT2, TUFM, UBA52, UBE2I, UBXN1, UPP1, UQCR10, UQCRFS1, UQCRQ, ZBED3

Column: NIHMS1835045-supplement-Supp_table_20_6.xlsx-control_RBM20-Gene
Genes (72): ACTN1, ADH1B, ATP1B3, BMPER, BMX, C3, CATSPERB, CCL2, CFAP161, CHRDL2, CHSY1, CNTN3, CNTNAP2, CSRP3, CXCL1, DDB1, DLK1, EFNA5, EPB41L3, EPHA6, FAM184A, FGF10, FGF7, G0S2, GNAO1, GPC5, GRID2, HAS2, HES1, IGFBP4, KAZN, KCNE4, KDM6B, LAMA4, LDLR, LSAMP, MT-ATP6, MT-CO1, MT-CO2, MT-CYB, MT-ND1, MT-ND2, MT-ND4, MT1M, MT1X, MT2A, MYL6, NABP1, NPPC, OAF, PCBP3, PDE10A, PGF, PLCXD3, PLPP3, PRICKLE1, PTGIR, RASD1, RPL13A, RPL27A, RPLP2, RPS18, RYR2, SEPTIN9, SH3PXD2A, SH3PXD2B, SLC25A6, SOCS1, SRPX, ST3GAL4, TNC, WT1

Column: NIHMS1835045-supplement-Supp_table_20_6.xlsx-control_TTN-Gene
Genes (180): ACE2, ACOXL, ACSL4, ACSM5, ACTB, ADA, ADAMTS19, ADAMTS4, ADAMTS9, ADH1B, ADM, APLNR, APOD, APOE, BAHCC1, BANP, BHLHE40, C1R, C2orf66, C3, CACNB2, CCBE1, CCDC150, CCL11, CCL2, CCN1, CD63, CEBPD, CFD, CFL1, CHRDL2, CILP, CNTN5, CSF1, CTSC, CTSL, CTU2, CXCL1, CXCL12, CXCL2, CXCL8, CYGB, DDX39A, EDNRB, EIF3L, ELOC, EMP3, ENTREP2, FAM227B, FGF10, FGF7, FMNL1, FRMD3, FRMD6, FTH1, FTL, GADD45B, GALNT2, GNAO1, GPX3, GRID2, H3-3B, HES1, HIC1, HIF1A, ICAM1, ID2, IER2, IER5L, IFITM2, IFITM3, IGFBP4, JUNB, KAZN, KCNE4, KCNQ1, KDM6B, KIF26B, LAMA4, LDLR, LRP4, MAPK4, MARCKSL1, MAT2A, MGST1, MINAR2, MRGPRF, MRPS35, MT-ATP6, MT-CO1, MT-CO3, MT-CYB, MT-ND1, MT-ND2, MT-ND4, MT1M, MT1X, MT2A, MTHFR, NAA38, NABP1, NAMPT, NDUFS5, NHP2, NID2, NPPC, NR2F1, PCDH11X, PDE10A, PDE1C, PGAM1, PGF, PIM1, PLA2G2A, PLAT, PLAU, PLIN2, PLPP3, POLR2G, PPL, PPP1R3C, PRELID1, PRICKLE1, PTGFR, PTGIR, PTGS2, PTMA, PTX3, R3HCC1, RAD23A, RARRES1, RASD1, RERG, RHOG, RIPOR3, RNASE4, RNF24, RPL13A, RPL27A, RPL31, RPL34, RPL37, RPLP0, RPLP1, RPLP2, RPS11, RPS15, RPS18, RPS19, RSPO4, RYR2, S100A11, S100A4, S100A6, SCD, SEC61B, SEPTIN9, SERPINF1, SERPING1, SLC25A6, SMG6, SOCS3, SOX9, SPC24, SPDYE2, ST3GAL5, TAC1, THBS2, TIMP1, TMEM100, TMSB10, TNFAIP6, TNFRSF19, TNS4, TWIST1, TYMP, VCAM1, VDR, XBP1, ZFP36

Column: NIHMS1835045-supplement-Supp_table_12_5.xlsx-LMNA_control-Gene
Genes (81): ABTB2, ADGRL4, ARHGAP26, ATP1B4, BCL2, BEND6, BICC1, BNC2, CALD1, CARMIL1, CENPA, CHST7, CRACDL, CSMD3, CTHRC1, DCBLD2, DIPK2A, DOCK5, EDNRA, EVA1C, FKBP5, FLT1, FMN1, FOSB, FOXO3, HLA-DRB1, IGF1R, IGF2R, ITPR1, KCND2, KCNMB2, KCTD8, KLRF2, LDLRAD4, LNX1, MAP2, MAPK4, MBOAT2, MECOM, MELTF, MID1, MT-CO3, MTM1, NEB, NFASC, NPPB, PDE3B, PDZD2, PKHD1L1, PLCE1, PPM1E, PRICKLE2, PRSS23, PRUNE2, PTCHD1, PTCHD4, RANBP17, RDH5, RHOBTB1, ROR1, RPGR, RPS6KA2, RRAS2, SAMD12, SLC35F3, SLC6A6, SLC7A8, SPART, SPOCK1, TAFA1, TBPL1, TMEM132C, TMTC1, TPD52L1, TPM3, TRIM11, VEGFC, WNK3, XPR1, ZBTB16, ZDHHC14

Column: NIHMS1835045-supplement-Supp_table_12_5.xlsx-PKP2_control-Gene
Genes (366): ABCB1, ABCC2, ABCC4, ABCC6, ACADL, ACMSD, ACOT7, ACSM2A, ACSM2B, ACSM5, ACTA2, ACTR3C, ADGRG1, ADGRG5, ADGRG6, AFM, AGMAT, AGMO, AGXT2, AIF1L, AJAP1, ALCAM, ALDH8A1, ALDOB, ANKRD45, ANKS1B, ANPEP, AOX1, ARHGAP6, ARHGEF28, ARPP21, ARRDC3, ASPA, ATP6V0A4, BBOX1, BHMT, BHMT2, BICC1, BICDL1, BNC2, C10orf67, C5orf46, CA12, CACHD1, CALCR, CAMK2N1, CARMIL1, CASR, CCDC198, CCDC30, CDH6, CDH9, CDHR3, CFAP43, CFAP91, CGNL1, CLCNKA, CLDN10, CLMN, CLRN3, CLTRN, CMIP, CNGA4, COBLL1, CPNE8, CRYL1, CUBN, CXCL14, CYP4A11, CYP4F2, CYP4F3, CYS1, DAPK1, DCDC2, DDAH1, DEFB1, DEPTOR, DIO1, DLGAP1, DMGDH, DNAAF11, DNAH6, DNAH7, DNAJC22, DPEP1, DPYS, EBNA1BP2, ELF3, EMX2, ENPEP, ENPP3, EPB41L3, ERICH6, ESPN, F11, FAM20C, FAM3D, FAM50B, FARP1, FBP1, FGFR3, FGGY, FKBP5, FLRT3, FMO1, FREM1, FREM2, FSTL4, FTCD, FUT6, G6PC1, GAD1, GAL3ST1, GALNT14, GCH1, GDA, GGH, GLDC, GLIS1, GLIS3, GLYAT, GLYATL1, GLYATL2, GNAI1, GPC6, GPR160, GPR39, GSTA1, GTPBP8, GULP1, HAO2, HECW1, HGD, HHLA2, HLF, HNF1A, HNF1B, HNF4A, HNF4G, HOXB3, HPGD, HS6ST2, ITGA10, ITGA2, ITGA6, ITGB8, ITPR1, IYD, KCND2, KCNIP4, KCNJ15, KCNJ16, KCNJ3, KCNK5, KCTD8, KHK, KIAA1549, KIAA1958, KIF12, KL, KLHL4, KMO, KYNU, L3MBTL4, LAMA1, LAMB1, LLGL2, LNX1, LOC102724197, LPCAT2, LPIN2, LRMDA, LRP2, LRRIQ1, LRRK2, LYPD8, MACC1, MAF, MAP3K13, MAP3K21, MAP7, MAPK10, MBNL3, MECOM, MGAM, MIOX, MME, MREG, MROH2A, MSRA, MT1G, MT1H, MYLK, MYO5B, MYRFL, NAT8, NDRG1, NEB, NEDD4L, NHS, NINL, NKAIN3, NOL4, NOX4, NPL, NPPB, NR1H4, NUAK2, NXNL2, ODC1, OGDHL, OSBPL10, OTOGL, OXR1, P2RY6, P3H2, PAH, PAQR5, PAX2, PAX8, PCDH15, PCK1, PCSK5, PDZK1, PELI2, PHYHIPL, PKHD1, PLEKHG4B, PLEKHH2, PLG, PLPPR1, PNPLA3, PPM1E, PRICKLE2, PRKD1, PRLR, PROC, PRODH2, PROS1, PRUNE2, PTGER3, PTH1R, PTH2R, PTPN13, PTPRD, RAB11FIP3, RAB33A, RANBP17, RANBP3L, RASEF, RASSF6, RASSF7, RBM47, RBP4, RBP5, RHEX, RHOBTB1, RNF152, RNF175, RORA, RPS6KA6, RUFY3, SARDH, SCN2A, SCN9A, SCNN1A, SGK2, SH3BGRL2, SHANK2, SIM1, SIM2, SKAP1, SLC12A1, SLC12A3, SLC13A1, SLC13A3, SLC16A9, SLC17A1, SLC17A3, SLC1A1, SLC22A11, SLC22A2, SLC22A6, SLC22A7, SLC22A8, SLC23A1, SLC25A48, SLC26A4, SLC26A7, SLC27A2, SLC28A1, SLC2A9, SLC34A1, SLC36A2, SLC38A11, SLC39A5, SLC3A1, SLC41A2, SLC5A12, SLC5A8, SLC6A12, SLC6A13, SLC6A19, SLC7A13, SLC7A8, SLC9A3, SLCO4C1, SLFN5, SLIT2, SNX10, SNX29, SPAG17, SPART, SPEF2, SPP1, ST14, STK32B, STPG2, SUGCT, SULT1C2, SULT1C4, TAB3, TFEC, THSD7A, TINAG, TMEM176B, TMEM200A, TMEM213, TMEM232, TMEM236, TMEM52B, TMTC2, TNFRSF21, TNFSF10, TOX3, TPM3, TRABD2B, TRHDE, TRMT1L, TRPM3, TRPM6, TRPS1, TRPV4, TSGA10, TSKU, UBE2L5, UGT2A3, UGT3A1, UGT8, ULK4, UMOD, UNC5D, UPB1, USH1C, VAV3, VCAM1, VDR, VEPH1, WDFY3, WDR17, WDR72, WWC1, XPNPEP2, XYLB, ZBTB18, ZNF804B

Column: NIHMS1835045-supplement-Supp_table_12_5.xlsx-RBM20_control-Gene
Genes (21): ACTA1, CARMIL1, FKBP5, HS6ST3, MAMDC2, MECOM, NEB, NPPB, OSER1, PDE3B, PDE8B, PKHD1L1, PLIN2, PRSS23, SLC6A6, SPOCK1, TMTC1, TPO, VTCN1, XAF1, XPR1

Column: NIHMS1835045-supplement-Supp_table_12_5.xlsx-TTN_control-Gene
Genes (52): ACTA1, ADGRL3, ARHGAP26, ATOSA, ATRNL1, C5orf46, CALD1, CPNE8, DCBLD2, DOCK5, EDNRA, FAM161A, FKBP5, FNDC3B, FOXO3, HEPH, HS6ST3, INPP4B, ITGA10, KCNH7, KLRD1, LDLRAD4, LPIN1, LTBP1, MBOAT2, MECOM, MYL1, NEB, NMUR2, NPPB, PCDH9, PDE3B, PDZD2, PPM1E, ROR1, RRAS2, SLC44A5, SLC52A3, SLC6A6, SPART, SPRY3, TMEM236, TMEM71, TMTC1, TPM3, TPO, TPRG1L, XPR1, ZBTB16, ZDHHC14, ZNF385D, ZNF804A

Column: NIHMS1835045-supplement-Supp_table_36.xlsx-Sheet1-Cell_Cycle
Caption: (EMT), and cell death showed no difference in disease compared to controls (Fig. S22; **Table S36**)
Genes (17): ATAD2, ATAD5, BRCA1, BRIP1, CLSPN, E2F1, FANCD2, FANCI, HELLS, POLA1, POLD3, POLQ, PRKDC, RBL1, SMC1A, WDR76, XRCC2

Column: NIHMS1835045-supplement-Supp_table_36.xlsx-Sheet1-Unnamed_1
Caption: (EMT), and cell death showed no difference in disease compared to controls (Fig. S22; **Table S36**)
Genes (44): ANLN, APOLD1, ARHGAP11A, ASPM, AURKB, BIRC5, BUB1, BUB1B, CCDC88A, CDCA2, CDCA3, CENPA, CENPE, CENPF, CIT, CKAP2, CKAP5, DEPDC1B, ECT2, G2E3, GAS2L3, GTSE1, HMMR, KIF11, KIF14, KIF18B, KIF20B, KIF23, KIF4A, KIFC1, KNL1, MELK, MKI67, MXD3, NCAPD2, NCAPG, NDC80, NUSAP1, PARPBP, SGO2, SMC4, TOP2A, TPX2, UBE2C

Column: NIHMS1835045-supplement-Supp_table_36.xlsx-Sheet1-Regulation_of_Cell_Death
Caption: (EMT), and cell death showed no difference in disease compared to controls (Fig. S22; **Table S36**)
Genes (16): APAF1, BAK1, BBC3, BCL2L11, BCL2L14, BIK, CASP10, CASP6, CASP9, CRADD, CYCS, DIABLO, HRK, MOAP1, PMAIP1, TNFRSF10C

Column: NIHMS1835045-supplement-Supp_table_36.xlsx-Sheet1-Unnamed_5
Caption: (EMT), and cell death showed no difference in disease compared to controls (Fig. S22; **Table S36**)
Genes (9): AVEN, BCL2A1, BCL2L12, BCL2L2, BIRC2, BIRC3, CFLAR, TNFRSF10D, XIAP

Column: NIHMS1835045-supplement-Supp_table_44_25.xlsx-LMNA_control-Gene
Genes (158): A2M, ACACB, ACOT11, ACYP2, ADAMTS10, ADGRG6, ADGRG7, AHDC1, AHNAK, AK3, AKR1B1, ALCAM, ALOX15B, ANKRD1, ANTXR1, AP2A2, ARHGEF10L, ARRDC2, ASCC1, ATOSA, AXL, AZIN1, CCDC146, CCDC40, CCL3, CCL4, CCND3, CD200, CD83, CELF2, CERS6, CHKA, CHPT1, CLEC4E, CNTRL, CPD, CPM, CPSF6, CRISPLD2, CSF1R, CSGALNACT1, CTTNBP2, CXCR4, DAPK1, DEPTOR, DOCK5, EGR1, ELL2, ELMO1, ERI3, FKBP5, FMN1, FOSB, FOXN3, FRRS1, FUCA1, GAB1, GARNL3, GAS6, GCLC, GLIS3, GNB5, GRB10, HCLS1, HECTD4, HERPUD1, HP1BP3, INPP5A, INSR, JUN, KLF2, KLF7, LAMA2, LDLRAD4, LHFPL6, LIMD1, LIN9, MAN1A1, MAP1B, MFSD1, MITF, MS4A4A, MS4A4E, MT-ATP8, NCOA3, NHSL1, NLRP1, NLRP3, NOTCH2, NR4A2, NR4A3, OGFRL1, PABPC4, PALD1, PAPOLG, PCTP, PDE3B, PDE4D, PDGFB, PDGFC, PDK4, PER1, PIWIL4, PKP2, PLEKHA2, PLXND1, PREX1, PRKCE, PSME4, PSTPIP2, RASGEF1B, RCAN1, RCSD1, RPS6KA2, SEC14L1, SERPINF2, SHMT1, SIRT5, SLC19A2, SLC40A1, SMAP2, SMYD4, SNTB1, SORT1, SPATS2L, SPEF2, SPP1, SRGAP1, SRGAP2, SRGAP2B, STON1-GTF2A1L, SUSD6, TAMALIN, TARS3, TBC1D16, TBXAS1, TFCP2L1, THNSL2, TIMP3, TMEM255B, TNFRSF21, TRAF5, TRIM22, TSC22D3, TXNIP, UBALD2, VSIR, WASF2, WDR36, XAF1, XG, YPEL2, ZBTB16, ZDHHC14, ZFAND5, ZNF189, ZNF706, ZNF846
